Paper: PMC13528181
Source: Rummagene, which extracts columns of genes from supplementary tables. Genes are given as human symbols even where the study used another organism, and not in the table's order.

Column: ADVS-9999-e77466-s001.pdf-1-Unnamed_0; ADVS-13-e77466-s001.pdf-1-Unnamed_0
Genes (7): CXCL12, CXCL5, GAPDH, JAK2, JAK3, OGT, SAP130
